Paper: PMC5785967
Gene lists read by software from the paper's tables and supplementary files (Rummagene). Names were converted to human gene symbols, whatever the organism studied; row order is not kept.

Column: 41598_2018_Article_20068.nxml--Upstream_regulator
Caption: Adding TB to the LF meal changed the activation of **2**  Inhibited or activated upstream regulators after adding 850 mg of theobromine (TB) to a low-fat/high-carbohydrate (LF) meal or after comparing high-fat/low-carbohydrate (HF) with LF consumption functioning in lipid, cholesterol or glucose metabolism or the immune system (n = 8)Ins1InsulinINSINSIG2APOEACOX1SREBF2PPARαFABP2SREBF1GCGGCKGsk3TNFSF12IL12IL2CD5CCL5TNFRELAMYD88IL1ATNFSF11IL1B
Genes (19): ACOX1 APOE CCL5 CD5 FABP2 GCG GCK IL1A IL1B IL2 INS INSIG2 MYD88 RELA SREBF1 SREBF2 TNF TNFSF11 TNFSF12
